Paper: PMC12229568
Gene lists read by software from the paper's tables and supplementary files (Rummagene). Names were converted to human gene symbols, whatever the organism studied; row order is not kept.

Column: 41698_2025_889_MOESM3_ESM.xlsx-main-Gene1
Genes (36): RET, ZNF558, ST7, JAK2, THBS1, CCDC7, R3HDM2, SIL1, FGFR2, ATAD2, CD274, PDGFRA, NCOA4, COL4A4, P3H2, IGFBP2, PIK3CA, SRC, EIF3H, LYN, PDCD1LG2, TECR, ZNF606, FAT1, RIC1, ERBB2, PKP1, FRYL, PDE7A, PAN3, EGFR, BABAM2, FGFR3, MED12L, CUX1, COL17A1

Column: 41698_2025_889_MOESM3_ESM.xlsx-main-Gene2
Genes (30): PRKCB, MET, CHIC2, NTRK3, PRKCA, ALK, RET, PKN1, NTRK2, DDX50, TACC3, FGFR3, PDCD1LG2, FGFR2, PLGRKT, SEC23IP, ZMYND11, INA, NRG1, PTPRN2, EPYC, BDP1, ERBB3, INSL4, EGFR, ERBB4, CD44, BRAF, CDK12, BICC1

Column: 41698_2025_889_MOESM3_ESM.xlsx-Sheet1-Gene_1
Genes (37): CUX1, ERBB2, THBS1, PDCD1LG2, P3H2, SRC, PKP1, ST7, IGFBP2, JAK2, PAN3, MED12L, PDGFRA, FGFR2, BABAM2, ZNF606, LYN, EGFR, PIK3CA, ETV6, CCDC7, RET, COL17A1, PRKCA, FAT1, ATAD2, COL4A4, ZNF558, RIC1, R3HDM2, CD274, PDE7A, FGFR3, EIF3H, SIL1, NCOA4, TECR

Column: 41698_2025_889_MOESM3_ESM.xlsx-Sheet1-Gene_2
Genes (30): NTRK2, FGFR2, RET, BRAF, PTPRN2, SRD5A3, EPYC, TACC3, PRKCA, NTRK3, BDP1, PDCD1LG2, ZMYND11, PRKCB, ERBB4, MET, DDX50, SEC23IP, PKN1, INA, INSL4, FGFR3, CHIC2, CDK12, NRG1, ALK, EGFR, BICC1, PLGRKT, ERBB3

Column: 41698_2025_889_MOESM3_ESM.xlsx-Sheet2-Gene_1
Genes (38): ZNF558, R3HDM2, PDCD1LG2, THBS1, JAK2, PDE7A, EIF3H, MED12L, TECR, RIC1, CCDC7, CD274, EGFR, IGFBP2, ATAD2, ETV6, PDGFRA, COL4A4, FGFR2, SIL1, COL17A1, PIK3CA, RET, SRC, ST7, PRKCA, PKP1, BABAM2, FAT1, LYN, CUX1, P3H2, NCOA4, FRYL, ERBB2, ZNF606, FGFR3, PAN3

Column: 41698_2025_889_MOESM3_ESM.xlsx-Sheet2-Gene_2
Genes (31): PRKCB, MET, BRAF, BICC1, SEC23IP, FGFR3, PLGRKT, TACC3, CDK12, DDX50, EPYC, ERBB4, RET, NTRK3, BDP1, ALK, INSL4, NTRK2, CHIC2, ZMYND11, ERBB3, PTPRN2, FGFR2, EGFR, SRD5A3, NRG1, PKN1, INA, CD44, PDCD1LG2, PRKCA
